Paper: PMC11846493
Gene lists read by software from the paper's tables and supplementary files (Rummagene). Names were converted to human gene symbols, whatever the organism studied; row order is not kept.

Column: main.nxml-Table_3-Unnamed_0
Genes (9): BRAF, EGFR, ERBB2, KRAS, MYC, NRAS, PIK3CA, SMAD4, TP53

Column: main.nxml-Table_5-Unnamed_0
Genes (40): AKT1, AMER1, APC, ARID1A, ARID1B, ARID2, ATM, BARD1, BCL6, BRAF, CCND3, CREBBP, EP300, ERBB4, FAT1, FBXW7, FGFR4, KAT6A, KDR, KRAS, LRP1B, MTOR, NKX2-1, NOTCH1, NRAS, PIK3CA, PTEN, PTPRT, RAF1, RBM10, REL, RNF43, ROS1, SLIT2, SMAD4, SMO, TP53, TSC2, ZFHX3, ZNF217

Column: main.nxml-Table_6-Gene
Genes (25): AKT1, AMER1, ARID1A, ARID1B, ARID2, BCL6, CCND3, CREBBP, EP300, ERBB4, FGFR4, KAT6A, NOTCH1, NRAS, PTEN, PTPRT, RBM10, REL, RNF43, ROS1, SAMD4A, SLIT2, SMO, TSC2, ZNF217
